Gene lists read by software from the paper's tables and supplementary files (Rummagene). Names were converted to human gene symbols, whatever the organism studied; row order is not kept.

Genes (6): F7 F5 F2 F8 ATP5PF F3
Column: IJPA-15-549.nxml--Sample_number
Caption: nad1 (MF628261 to MF628268) and for the flukes isolated from donkey in this study (**Table 3**)  Haplotyes and accession numbers based on the cox1 and nad1 for F. hepatica adults isolated from a naturally infected donkey in Shiraz, southwestern IranF1F2F3F4F5F6F7F8

Paper: PMC8039476
